Paper: PMC11628860 (part 2 of 2)
Source: Rummagene, which extracts columns of genes from supplementary tables. Genes are given as human symbols even where the study used another organism, and not in the table's order.

Column: BLOOD_BLD-2024-024281-mmc2.xlsx-Sheet1-CRISPR_Cas9_negative_selection_screen_for_essentiality_in_NALM6_cells_with_RNA_binding_protein_library
Genes (490): ZCCHC17 ZCCHC13 NUP42 RBMXL2 NKRF ENOX2 DDX19B PABPC4 RBM42 RBM38 SCAF11 PABPC1L2A SNRNP200 PHRF1 ZNF239 PIWIL3 DHX57 MCM3AP CNOT4 A1CF ZFP36 EIF4B ALYREF U2AF2 DDX43 RBM23 LARP1B DDX46 DDX18 EWSR1 L3MBTL3 U2SURP DHX15 DNAJC17 DDX10 DDX17 SAFB HNRNPC RALY TRIT1 ZC3H14 PRKRA SFPQ DHX16 NUP153 SAFB2 SKIC2 POLDIP3 DDX39A RBM17 ZC3H3 MTHFSD HNRNPF FUS DHX38 DHX29 TNRC6A CARHSP1 PABPN1 DDX60 HNRNPR CELF6 PCBP1 MATR3 YBX1 TUT4 G3BP1 ZC3H11A ZC3H7A DROSHA DDX56 ADAD2 TNRC6C RBM27 SNRNP70 DHX8 ANKRD17 PPIE SON LENG9 RBM15B ZNF473 RBM22 DDX31 RANBP2 PABPC1L PTBP2 SRSF2 ZGPAT DQX1 RBM26 TRA2A TARBP2 CPSF7 FXR2 SLC4A1AP ZFC3H1 AGO4 PABPC3 MEX3D RBM7 ZC3H4 DDX3Y PARP12 IFIH1 DHX33 DDX52 CCAR1 NOVA2 HDLBP HNRNPA1 DDX42 ZC3H10 RBM6 LARP7 GRSF1 TRA2B PUF60 DDX53 PPIL4 ZC3H13 ZNF638 G3BP2 CPEB2 SYNJ2 DDX20 RBM47 U2AF1L4 DAZ2 YBX3 ASCC1 ESRP2 IGF2BP3 RBMX RBM28 SETD1A HNRNPA2B1 UHMK1 ZCCHC7 DDX47 RNF113A RNPC3 ZC3H18 SART3 TAF15 TIA1 TRNAU1AP ERAL1 MBNL2 RBMY1J ZCCHC24 RBM14 EIF3B RBPMS2 IGF2BP2 RBM34 ZC3H6 KRR1 ZMAT5 EIF2AK2 AKAP17A RBM20 RNF113B HNRNPK NSUN6 HNRNPD SCAF4 TRIM56 RRP7A SF3B6 PRPF3 DHX37 ZCCHC2 DHX36 PCBP4 MRPL44 NOL8 MCTS1 DHX30 RBMX2 DDX19A PRR3 TDRD9 SLTM CPSF4L NIFK STAU1 DZIP3 RCAN2 ILF3 MKRN3 RBMY1A1 DAZAP1 ADAD1 ELAVL2 ANKHD1 BICC1 FMR1 EIF4H SRSF6 LIN28B TIAL1 RBFOX2 CELF5 DUS2 HNRNPCL1 RBM11 CPEB3 MSI1 DDX4 ZFP36L1 PRPF8 TUT1 SRSF3 DDX41 PABPC1 PIWIL1 SNRNP48 WBP4 ADARB1 ZC3HC1 DHX34 ZNF346 RC3H1 HNRNPH3 CSTF2T RIGI HNRNPDL ENOX1 STRBP SLIRP DNAJC21 KHDRBS2 ZC3H7B RBMY1D ELAVL3 SNRPB2 SUPT6H MARF1 ZC3H15 DAZL PIWIL2 RBM45 EIF1AD RBM48 ZNF622 HNRNPM TTF2 DDX1 PABPC4L YBX2 TEX13A EIF4A3 HNRNPA1L2 HNRNPH2 IGF2BP1 DDX24 SYNCRIP EIF2S1 U2AF1 RNPS1 NANOS3 DHX40 MSI2 AGO3 DDX51 TDRKH BOLL ZCCHC9 CPEB1 GTF3A DDX25 CSTF2 NOVA1 FXR1 RBM39 CPSF4 CELF4 CELF1 DDX54 PNO1 CSDC2 RALYL RBM46 SRRM3 RC3H2 NONO ZFP36L2 SF1 MEX3C DND1 DPPA5 DAZ3 NCBP2 MKRN1 PABPC5 EIF1AX FUBP1 DDX50 DHX58 ADARB2 ZNFX1 CCAR2 SRSF10 RBM15 DDX23 MAZ MEX3A RBM10 PABPC1L2B SF3B4 ZMAT3 NIP7 DDX59 ZNF579 KHSRP CPSF6 DHX35 RBPMS MBNL1 AQR LARP6 ADAR SSB MBNL3 CELF2 YTHDC2 ZMAT2 RBM24 POLR2G ZNF106 ZNF385A SRRM4 PARP10 ABT1 DHX9 PARN DDX49 ESRP1 DKC1 SREK1 SRSF5 ELAVL4 TRMT2A PTBP1 RBMS2 REPIN1 NUFIP1 MTREX RBM18 LARP1 NELFE DDX21 ZCRB1 RAVER1 DDX55 SNRNP35 LIN28A SRSF11 RBM33 DDX39B HNRNPA3 EIF4A2 RBFOX1 PDCD11 IGHMBP2 SNRPC DGCR8 PAN3 HNRNPL RBM3 MOV10L1 PCBP3 CPEB4 ACIN1 RBFOX3 PUM2 RBM12B MYEF2 DDX60L R3HCC1 HNRNPAB PTBP3 SUPV3L1 SETD1B ZCCHC14 AGO1 TRMT13 DDX27 TDRD1 RPA3 ZFR2 HELZ SRSF12 TUT7 STAU2 RBM43 PPARGC1A LEMD3 PPRC1 TDRD10 RBMXL3 EIF3G TOE1 ERI2 RBM25 CSDE1 PSPC1 DDX5 RBM12 HNRNPLL RNF17 ZCCHC8 SNRPA NUCLEOLIN DDX28 ZNF768 GAR1 LARP4B SYNJ1 RBM44 NANOS1 SRBD1 DAZ1 RBM8A CELF3 ZRSR2 RBM41 RBM5 RDM1 R3HCC1L PABPN1L RBM4 RBMY1B ZFR SPEN TRMT1 PPARGC1B ZC3H8 NANOS2 HNRNPH1 TNRC6B SRSF8 PPP1R10 UNKL TARDBP CNBP RBM19 RBMS1 MKRN2 EIF2D CIRBP ELAVL1 SRSF7 UNK PNPT1 SRSF1 SCAF8 DDX3X DHX32 RPS28 TTC14 QKI DDX6 SRSF4 DICER1 RTL3 KHDRBS3 LARP4 RBM4B RPS3 AKAP1 FUBP3 ALKBH8 EIF5A2 EIF4A1 AGO2 SRSF9 PCBP2 HNRNPA0 KHDRBS1 SRRM1 MEX3B PUM1 PIWIL4 RBMS3 RAVER2 HTATSF1 EIF1AY RBMXL1

Column: BLOOD_BLD-2024-024281-mmc3.xlsx-EHT1610_5_uM-Unnamed_1
Genes (220): FRK FLT3 TIE1 INSR MELK ABL1 HIPK4 LRRK2 CHEK1 HIPK3 BLK MAP4K2 ULK1 STK32B EPHA7 PIK3C3 ROCK1 AURKB CSF1R PAK6 CAMK1D TEK MAP4K1 DDR1 CAMK2A FGR CSNK1D PIKFYVE IRAK3 MAPK14 MAST4 GSK3B IRAK4 ULK3 STK38L AAK1 PLK3 DAPK2 STK24 MAPK9 TEC PIP4K2C BRSK2 CSNK1G2 AURKA TESK1 NEK3 ROCK2 RPS6KA2 CLK1 BRSK1 PRKX RIPK2 MOK STK32A PRKAA2 PLK2 CDKL5 CSNK2A1 FYN LIMK1 HIPK2 CHEK2 AXL AKT2 EPHA2 MAP4K5 MAPK6 TNNI3K RIOK2 BMP2K RPS6KA3 MAP3K13 EPHB1 CSNK2A2 MARK3 DYRK1B STK17B FER STK33 TXK PHKG2 BTK STK26 NEK2 IKBKE RPS6KA6 RET CSK EPHB3 WEE2 MAPK8 KIT PLK4 PAK4 TTK FGFR4 LATS1 NLK ULK2 TLK2 STK38 RPS6KA1 CAMK1 MST1R FGFR2 RIPK1 SIK2 STK10 MAP3K11 AURKC MAP3K4 TSSK1B CSNK1E PRKCE MAP3K3 LYN NTRK2 MAPK11 STK35 PIP5K1B EPHB4 PRKACB CLK4 MAP3K21 LIMK2 MYLK3 DCLK3 CDKL3 CASK EPHA8 STK16 MAST3 DYRK1A TNK1 MAPK10 FGFR1 MAP3K19 STK11 NIM1K PKMYT1 MAP3K12 MERTK MAP2K5 MKNK2 SLK MUSK RPS6KA4 JAK3 ITK SIK1 NEK6 MYLK4 TYRO3 MYLK2 LCK CAMK2D MAPK4 LTK NEK5 MAP4K3 MAP3K10 CDKL1 SGK2 EPHA4 EPHA5 GAK PTK2B IGF1R PTK6 SIK3 RIPK3 MAP3K9 HUNK STK4 SNRK MAP3K20 SGK1 NEK1 BMX NUAK1 TBK1 ERN1 SBK3 GSK3A TYK2 MARK2 YES1 STK36 PTK2 PRKACA CLK2 SRC FES STK3 ERN2 SRMS MET CAMK1G PRKAA1 EPHA1 NEK4 NEK9 FGFR3 CDKL2 TLK1 MARK4 WEE1 ABL2 CDK7 NTRK1 CSNK1A1L CILK1 MAP3K2 EPHA6 TNK2 LATS2 NEK11 DDR2 PHKG1

Column: BLOOD_BLD-2024-024281-mmc3.xlsx-EHT1610_5_uM-Unnamed_3
Genes (39): UHMK1 DMPK SGK1 SRC MET CLK1 PIP4K2A STK33 DYRK1A DAPK1 PLK1 CAMK1 TTK AXL MUSK FER TNK2 AKT1 MAP3K13 ZHX2 STK24 CASK EIF2AK3 EPHA1 ALK IRAK1 PRRT2 SPG21 CSK TEC TIE1 CAMK2B PHKA2 CHEK2 DDR1 PTK2 PDGFRB INSR TBK1

Column: BLOOD_BLD-2024-024281-mmc4.xlsx-Table_S4-Unnamed_1
Genes (359): ALK MAP2K7 CSNK1G1 NUAK1 MET CDKL5 STK17A MAPK9 ULK3 CAMKK2 HIPK3 NEK11 STK35 MAP3K9 MAPK7 PIM2 FLT1 VRK2 MAP2K6 WNK4 PRKCE PAK2 RPS6KB1 NEK6 DDR1 CDK15 SRPK3 BMP2K AKT1 CDK14 CDK2 DYRK1A FGFR3 STK24 KDR ERBB4 RIOK2 CLK1 KIT FGR ROCK1 PAK3 ACVR1B ERN1 SRPK1 NEK1 TNIK AKT3 TSSK1B EPHB1 ERBB2 RIOK3 CDK8 MST1 PIK3C2B CSNK1G2 CDKL2 PIM3 MAP4K4 ACVR2A LRRK2 PIK3C3 DSTYK PDGFRB RIPK2 MARK1 TAOK3 BRAF MAP2K1 FER PRKCH CAMKK1 PIK3CG TLK1 SRPK2 NEK2 PTK2B AURKB EPHA5 CAMK4 NEK9 CSNK1E MAP4K3 EPHB4 PRKX CDK4 WNK2 MAP3K19 GRK4 MAPK8 TNNI3K MYLK4 AURKC PIKFYVE BMPR1A MYLK2 STK33 SRC MAP3K20 CAMK1D MAP2K2 CAMK1G EIF2AK1 DDR2 CDC42BPG FGFR1 NEK4 STK36 EPHA1 GAK TEC TTK TBK1 WNK1 CDK11B LATS1 MAPK10 FLT4 SRMS TAOK1 DYRK1B LATS2 PIP4K2B MTOR CDC42BPB CSNK2A2 TAOK2 CHUK ACVR2B CHEK2 GRK7 PRKD2 ULK2 PRKG1 LYN MAPK15 PIK3CB TEK PIK3CD RAF1 SIK2 MAP2K3 MKNK2 PDPK1 CDKL3 EPHA4 NUAK2 IKBKB IGF1R MYO3B CLK2 COQ8B TYRO3 EIF2AK2 PKN2 MAPKAPK5 PIK3CA PAK5 MAPK1 PIK3C2G BLK MERTK RIPK4 CDK3 OSR1 TESK1 EPHA2 MAPK3 EPHB6 MAP3K13 STK25 MARK3 STK10 MAP3K6 LTK RIPK1 HIPK1 ULK1 MAP3K2 PTK6 PAK1 PAK6 ROCK2 LCK MAP4K2 PRKG2 TNK1 MAP3K4 CHEK1 MARK2 PIM1 CSNK2A1 PTK2 AXL CDK17 ZAP70 ITK BMPR2 PHKG1 EPHA7 CLK3 TXK CSNK1G3 INSRR BRSK1 AKT2 PKN1 CAMK2A TSSK3 EPHA6 INSR CSNK1A1 NTRK1 EPHB3 PLK3 EGFR MAP2K4 GRK3 CDK5 EPHB2 MUSK PHKG2 MATK MINK1 STK32C MYO3A TGFBR1 STK39 GRK1 EPHA8 SYK STK26 DCLK1 PRKCI MAP3K3 AURKA GSK3B DAPK3 CASK CAMK2D DCLK2 SLK MKNK1 CDK13 IKBKE FRK DMPK CSF1R ROS1 TGFBR2 MAST1 BUB1 CLK4 SGK3 HIPK4 CILK1 PDGFRA EPHA3 CDKL1 MAP3K15 FES CDK7 TNK2 CDK18 CAMK1 DCLK3 NEK3 SIK3 FLT3 BMX SGK1 NEK5 IRAK4 CIT STK38L COQ8A MAP3K11 PLK2 ANKK1 FGFR2 DAPK1 CDK11A ABL2 HUNK STK16 WNK3 IRAK3 PIP4K2C DYRK2 WEE1 NIM1K PRKD3 MAPKAPK2 CSNK1D NTRK3 HCK RIOK1 MST1R SNRK PRKCQ MYLK TRPM6 CDC42BPA STK3 CDK9 ACVRL1 NLK ACVR1 LIMK1 PIP5K1C CAMK2B RET NTRK2 MELK AAK1 MAK PRKCD PI4KB PIP5K1A STK32B NEK10 TLK2 BRSK2 PLK4 GRK2 DAPK2 SBK1 MAP3K5 FYN IRAK1 MAP3K1 ERBB3 STK17B SGK2 HIPK2 MAP4K5 BMPR1B TIE1 WEE2 CDK16 NEK7 CSK PKMYT1 MAP4K1 STK32A CSNK1A1L CAMK2G STK11 GSK3A MAP3K10 PLK1 HASPIN FGFR4 PRKD1 MARK4 LIMK2 BTK PAK4 MAP2K5

Column: BLOOD_BLD-2024-024281-mmc4.xlsx-Table_S4-Unnamed_2
Genes (389): DCLK3 FES SGK1 RPS6KA1 STK35 STK4 PRKG2 EPHA4 PTK6 CILK1 MAP3K20 CSNK1G3 MAST1 MARK3 CAMKK2 PIM2 LCK PIP5K1C ERBB3 PTK2 CAMK2G MYLK4 BMPR2 IKBKB PKN2 WEE2 VRK2 PIK3C2B GRK4 PI4KB DCLK2 PHKG2 CASK MYLK OXSR1 PKN1 MARK2 CAMK1G RET MERTK RIPK2 MAP3K4 CDK2 WNK4 AAK1 CAMK2A CLK4 RPS6KA5 PRKD2 STK17A AURKC MAP3K19 MAP2K3 IKBKE SIK1 WNK1 MAPK10 CHUK FLT1 CDK9 IRAK1 PIK3CD SRMS RIPK1 CSNK1A1L MUSK HIPK1 CDK14 FER ULK3 WNK3 NUAK1 HCK CHEK1 DSTYK CDK4 MYO3A CSNK1G2 SGK2 CAMK4 MAPKAPK5 NTRK2 CDK17 PLK3 PRKCQ MAP4K4 BTK FGFR3 ABL2 MAP3K6 DAPK2 STK3 MAPK7 EPHA2 ULK1 RIOK3 IGF1R FLT4 STK33 HIPK4 TLK2 GSK3A CLK3 SGK3 CSNK1E PIKFYVE ABL1 TEC PHKG1 MST1R CSNK1D TGFBR1 NTRK1 CDKL5 CSK AKT2 STK16 CSNK1A1 STK32C TXK STK17B PIP4K2C PRKAA2 PAK3 STK11 GRK7 MAP3K2 DCLK1 AURKB EPHA1 MTOR ACVR1 FGFR2 TAOK2 NEK5 PAK2 STK36 MAP4K5 MAPK6 RAF1 IRAK4 MAPK13 MAP4K2 CDKL1 DYRK2 FGR ROCK2 EPHB4 BMPR1A ROCK1 JAK3 CDK7 MARK4 LIMK1 PRKD1 AXL HUNK PRKX PNCK MKNK1 RPS6KA2 RPS6KB1 MARK1 MAP2K7 NEK6 WNK2 MAK TSSK3 TBK1 PIK3C3 ACVR2A CSNK2A1 STK38L CLK1 MAPK9 STK32A SYK EPHA7 MAPK3 PRKCE ALK ANKK1 PIM3 PRP4K MAPK8 PRKACA BLK CDK19 STK25 CDK18 EPHB3 PRKACB NEK10 PTK2B CDK3 PDGFRB STK26 GAK KDR FRK TNIK INSRR AURKA MAP2K6 EPHA3 MAP2K2 PLK2 HASPIN AKT3 TNK1 CDC42BPA SRPK3 RPS6KA6 SRPK1 LIMK2 MAP2K1 MELK CLK2 BRSK2 MAPK12 EPHA8 ITK DMPK STK38 ACVR2B TAOK3 PRKAA1 CDC42BPB ACVR1B TIE1 TLK1 MAPK4 TESK1 MAP4K1 PRKD3 FYN DDR1 PAK1 COQ8A TRPM6 RIOK2 CDK16 SRPK2 HIPK3 EIF2AK4 PRKCI BMX MAPKAPK2 DYRK1B PIK3CG PRKCH PAK4 CAMK1 SNRK MATK SBK1 FLT3 MAP3K10 CIT MAP3K15 PLK1 STK39 ERBB4 PRKCD ULK2 MAP3K14 EIF2AK1 JAK1 MAP4K3 MAPK15 STK32B ZAP70 MAP3K12 PAK6 EGFR GRK1 NEK2 PLK4 CDKL3 PIK3C2G MAP3K7 EIF2AK2 MAP3K9 EPHB6 LYN MAP2K4 INSR BRSK1 RIPK4 EPHA6 BUB1 MAP3K1 PIM1 NTRK3 MAPK11 DAPK3 STK10 BMP2K PDPK1 PIP4K2B CDK13 KIT NLK NEK4 EPHA5 PIP5K1A MYLK2 MAP3K5 HIPK2 CAMK1D BMPR1B SLK YES1 MAPK1 TAOK1 PDGFRA LRRK2 MYO3B NUAK2 MAP3K11 AKT1 LTK MAP3K13 MET CDK15 COQ8B CDC42BPG NEK11 CDK11B GSK3B TYRO3 DAPK1 FGFR4 JAK2 CAMKK1 CAMK2D BRAF MAPK14 RPS6KA3 STK24 CSNK2A2 TYK2 SRC PAK5 WEE1 TEK EPHB1 TSSK1B PKMYT1 MAP2K5 ACVRL1 ERBB2 SIK2 GRK3 NEK7 IRAK3 PIK3CB CSNK1G1 ERN1 FGFR1 NEK1 DDR2 PIK3CA MYLK3 PRKG1 CHEK2 NEK3 CSF1R MAP3K3 CDK5 CAMK2B CDK8 CDK11A TTK CDKL2 TNNI3K LATS1 ROS1 NEK9 RIOK1 DYRK1A LATS2 TGFBR2 EPHB2 GRK2 TNK2 MINK1 RPS6KA4 MKNK2

Column: BLOOD_BLD-2024-024281-mmc7.xlsx-Sheet1-CRISPR_Cas9_negative_selection_screen_for_essentiality_in_NALM6_cells_with_kinase-focused_library
Genes (454): TAOK1 KDR CSNK1G1 HCK STK33 GUCY2C GRK6 TRIM33 DYRK3 PHKG2 EPHA10 PRKX KSR2 MAPK11 NLK MAST2 CSNK2A2 PXK MAK FES TESK1 CILK1 ADCK5 MUSK TRIB1 PRKACA NTRK2 BCR IGF1R KSR1 STK32A MAP3K3 SLK VRK3 MAPK9 EPHA4 TSSK4 IRAK4 DAPK2 SRMS STK24 PTK6 MAP3K7 CAMKK2 MYO3A CAMK2G YES1 STK32B ULK2 STK38 EPHA8 PAK4 SBK1 FGR DDR1 VRK1 EIF2AK4 TEX14 CDC7 BRD2 AURKB ATM ROS1 STK16 NUAK1 CSNK1E MAPK12 WNK3 PDPK1 SCYL2 RPS6KB1 NEK7 ALK PRKCH PDGFRB STK31 NTRK1 PKN3 JAK3 UHMK1 BMX DYRK1B MYLK CDKL1 HUNK AKT3 ADCK1 TAF1 NPR2 RIPK4 STK4 ACVRL1 DYRK4 CDK9 BRD3 VRK2 PRKCA PLK4 RPS6KA1 MYO3B OBSCN TRIB2 SCYL3 MAP3K2 JAK2 BRAF IRAK3 OXSR1 CSNK1A1 PIM3 MAPK4 CSNK1D MAP3K8 EPHA3 ROR1 EPHA6 MAPKAPK3 PDK1 MARK2 STK38L ACVR1C TAF1L EPHB1 AURKC MINK1 BUB1B TNIK MYLK2 PRKACB MKNK1 ALPK2 IRAK1 MAP4K4 NRBP1 MAP4K3 TSSK1B TP53RK PRKCD BMPR1B CLK1 MAP3K12 CDK8 ADCK2 TRIM24 TRPM6 CDKL2 FLT1 ULK3 TIE1 MARK4 DYRK1A PRKCI RIPK1 KIT DDR2 CAMK2A PIK3R4 EPHA1 RAF1 TTBK1 CHEK2 TRIB3 TXK RPS6KC1 EEF2K PKMYT1 PRKCG STK25 ACVR1B PRKCE NEK9 RPS6KA4 FGFR3 PDIK1L CIT CDC42BPA CLK4 INSRR PAK2 MAP3K9 TESK2 PRKD3 EPHB2 TYRO3 CDKL3 TEK STK40 MAPK13 RIOK3 MLKL SYK RPS6KA6 FGFR1 PTK7 ROR2 GSK3A RPS6KB2 TLK2 GRK3 CDC42BPG STK35 CDK2 LMTK1 MAPK3 PTK2 MELK CDKL4 JAK1 TBK1 PDK2 MAP2K6 CSNK2A1 PDK3 EPHB3 CAMK1D PRKD1 CAMK4 ZAP70 MST1R EPHB6 SRPK3 RPS6KA5 ERBB4 CASK PRKACG CDK10 MAP3K5 PASK STK10 NRBP2 RPS6KA3 PRKG2 EPHA7 SGK2 MAPK14 EGFR MAPKAPK5 PLK1 SMG1 AXL BMP2K BMPR2 ROCK1 LIMK2 CLK2 ABL1 PHKG1 ALPK3 TGFBR2 SNRK CHUK PRKCQ WNK4 SRPK2 INSR MAPK6 MOS MAP3K13 PLK2 HSPB8 PLK3 TRPM7 GRK5 MAP2K4 CDK6 NTRK3 TAOK2 PRKAA1 AURKA MAPK7 TLK1 ULK4 MAST1 PRKCZ LATS1 IKBKE RIPK2 AAK1 PRKD2 TAOK3 MARK3 ACVR2B BRSK2 STK32C TTK KALRN CSNK1A1L STK36 MAP2K5 PRKG1 BLK ACVR2A MAP2K1 MKNK2 CSF1R PRKAA2 TEC TNK2 EPHA5 PIM2 CAMK2B GRK2 TTBK2 STK11 EIF2AK1 MATK MAP3K1 BRSK1 IKBKB RPS6KA2 BRDT GSK3B CAMKK1 CAMK2D RET MAP3K6 CDK4 EIF2AK3 GAK MARK1 MAP2K3 CDKL5 HIPK1 CDK5 ULK1 COQ8B LIMK1 MAPK1 PAK3 PBK MAPK15 BRD4 NRK NEK6 ITK ERBB3 FGFR4 CAMKV MERTK BMPR1A LYN NEK1 NEK4 NUAK2 NEK2 PIM1 MET ARAF MAPK8 NPR1 CDC42BPB STK39 RNASEL CDK3 MAP2K7 SRC FLT3 RPS6KL1 DAPK1 LMTK2 STK17B ABL2 PSKH1 LMTK3 CAMK1 PINK1 CAMK1G TRIO ATR TGFBR1 PAK1 BCKDK WEE1 FLT4 FRK ERBB2 PSKH2 ACVR1 MAP3K10 GUCY2F ILK RIPK3 PKN1 LATS2 AKT1 RIOK2 PTK2B ROCK2 DYRK2 STK17A FER WNK1 TTN CSNK1G2 GUCY2D FYN RIOK1 PNCK CSK TNK1 PKN2 MAP3K11 CHEK1 FGFR2 ERN2 SCYL1 MAP2K2 CLK3 TRIM28 BTK GRK7 MAP4K2 MAPK10 EPHB4 SRPK1 CDK7 LCK AMHR2 MAP4K1 AKT2 PAK5 LRRK1 EPHA2 HIPK3 CSNK1G3 MAST3 DAPK3 NEK5 TRRAP STYK1 MAPKAPK2 ALPK1 IRAK2 GRK4 BUB1 MASTL HIPK4 STK3 EIF2AK2 PDGFRA LRRK2 PRP4K MAP3K4 ANKK1 NEK10 WHR1 DMPK LTK TYK2 NEK11 FASTK NEK8 PDK4 ERN1
